Paper: PMC5443707
Source: Rummagene, which extracts columns of genes from supplementary tables. Genes are given as human symbols even where the study used another organism, and not in the table's order.

Column: v1.xml-Table_1-Majorrepairenzyme
Genes (5): APEX1, MGMT, MPG, NTHL1, OGG1
